Source: Rummagene, which extracts columns of genes from supplementary tables. Genes are given as human symbols even where the study used another organism, and not in the table's order.

Genes (10): JAG1, KCTD12, HHIP, RHOBTB3, F2R, PLPP1, ADD3, DKK2, SNTB2, STAT1
Column: pnas.2318904121.sapp.pdf-0-Cluster0

Genes (10): ID3, CYP1A1, CLU, TMEM245, STAT1, SAT1, MGP, RHOBTB3, CTNNAL1, PLPP1
Column: pnas.2318904121.sapp.pdf-0-Cluster1

Genes (10): S100A10, CCN2, TUBA1B, PTX3, TAGLN, KRT7, ANKRD1, CCN1, TPM1, PRSS23
Column: pnas.2318904121.sapp.pdf-0-Cluster2

Genes (10): MT1X, MMP1, GDF15, CXCL8, PTX3, MT2A, DCBLD2, AKAP12, HMOX1, MT1E
Column: pnas.2318904121.sapp.pdf-0-Cluster3

Genes (10): ICAM2, HMOX1, FABP4, FABP5, STC1, CLDN5, PRXL2A, CYTL1, DEPP1, PGF
Column: pnas.2318904121.sapp.pdf-0-Cluster4

Genes (10): H2AZ1, TUBA1B, MKI67, TOP2A, H4C3, TUBA1C, MT2A, ANKRD1, TAGLN, UBE2S
Column: pnas.2318904121.sapp.pdf-0-Cluster5

Genes (16): KLF2, CXCL8, CDH5, CDH2, ICAM1, GDF15, SMAD3, ADAM15, CXCR4, PECAM1, SELE, VIM, ENO1, NOS3, IL6, CCL2
Column: pnas.2318904121.sapp.pdf-2-Unnamed_0

Paper: PMC10835041
